Paper: PMC9241446 (part 3 of 50)
Source: Rummagene, which extracts columns of genes from supplementary tables. Genes are given as human symbols even where the study used another organism, and not in the table's order.

Column: DataSheet_1.xlsx-Supplementary_file_1-Unnamed_11
Caption: R-packages limma (28) and clusterProfiler (29) respectively. The gene set libraries for GSEA ( **Supplementary File 1**)  Gene set library for GSEA  Click here for additional data file
Genes (2416): DNM2, STIM1, GUCY2F, FKBP9, RAB11B, GTF2H1, DEFA6, GP5, ARHGEF2, CYP2C8, GATAD2A, SCAMP3, SPR, WIPI2, MRPS18B, HJV, LBP, JMJD1C, EREG, CCR5, ACTN2, SMAD6, PSME2, FES, DLC1, AGRN, RPUSD1, CNOT6, RNF185, SMG6, CD2BP2, HLA-F, CACNG4, COQ3, PARP10, TFAP2A, PRMT1, IWS1, APLNR, ATP11A, PGS1, SLC26A8, UBE2G1, MYH7, CAV3, SLC9A6, RAP1GAP2, CEACAM1, DDX39A, ARAP1, OPA1, SYNJ1, FEZ2, LILRB4, GSPT1, DNM1, SHANK1, CDC20, KCNB1, LRRIQ4, SULT1E1, TBC1D28, COPS4, ZNF830, DAG1, PPP2R2A, APELA, DLAT, CBLB, EEF2, ERBB4, ANGPTL3, PEX5L, NEU4, HS6ST2, PKP3, CHEK1, PER1, AKR7A2, SOAT2, XCL2, CCDC40, SERPINI2, DLL1, LTF, SULT1A3, AGO2, RB1, FYCO1, IGSF22, SERINC3, MAN2B1, PIK3R3, APRT, GABBR1, ATG4B, CDC16, GPCPD1, PLET1, PPARG, CD2AP, IMPACT, TRPV1, RGCC, PTPRE, UPB1, SOX14, VAV2, PSMD11, LOC102724197, AKAP6, LIPG, TBK1, CARD16, TLR4, BTD, DIO3, DSEL, FOXO1, LCK, AFDN, FPR2, HSPA1A, CD36, GALNT1, STEAP2, CASP8, KDM6B, OAZ2, GLUD1, CTAGE1, ADHFE1, TMBIM1, TMEM102, GCK, SORL1, AVPR2, HOXD11, TH, WNT5A, APOA2, MT1H, ITGA11, DLG2, MYO7A, NOD2, PYCARD, CERS1, USP20, RPL26, FIP1L1, CEP85, CCL19, WNT9B, GHR, SNX27, CBL, OBSL1, ADTRP, RINT1, UST, PUM1, DRD3, FASLG, PRKAR2B, MYOCD, SLC26A7, EIF6, ISL2, SLC8A1, TMOD3, UBLCP1, LIPC, EXOSC10, BLOC1S5, TJP1, LIG3, NUP98, MBL2, TDRD12, RPL7, TNFRSF18, METTL14, TMPRSS11E, B3GNT9, SAPCD2, SCN4B, RARA, VANGL2, LSM10, KIT, RAET1E, PCDHB2, MRPL27, GDF2, INTS5, NFATC3, APOA4, ADORA2A, CTPS1, COL2A1, IGF2BP1, CACNG5, THOC1, PYDC1, DUSP2, M1AP, RAPGEF3, RHOD, UPF3B, AKT2, FCER1G, PLXNB3, FRS2, FSCN1, BHLHA15, BPGM, PDE12, F11R, EPS8, DEFB114, PDCD10, NKX3-1, SLC12A2, SHTN1, FNBP1L, LDLR, SMS, PTGES3, SLC7A3, CDK4, MMP9, MT-ND4, WAS, CHMP4A, TEK, HSPA8, CDK6, HCFC1, RNF146, WDR75, ATP8B2, HEPH, SIRT1, LYST, ALG2, SMURF1, USP9Y, NXF3, CDKN1A, POGLUT3, CSPG5, RAB39A, NUP155, SNX12, SHQ1, GATC, NLRP12, CAPN10, TRAK1, KRT9, EXOSC4, PLA2G4D, ANO6, SPHK2, DSTYK, SHMT1, HTR2B, CAMSAP2, GAS6, APTX, SLC51A, AGO1, KCNB2, BAAT, FFAR3, DNM3, CNGB1, RAP2B, AZU1, NYX, MYOD1, RBMX, TMEM259, ROBO2, ALOX5AP, PPP2CA, ARC, GJA5, UBAC2, MOS, MID1IP1, PALB2, HIPK3, ZNF655, NR1H4, HSD17B6, DNM1L, HS3ST5, MALT1, CTSZ, VAV3, SRD5A1, INS-IGF2, PHLDB2, DRD4, TLR8, PCGF6, MRPL1, DYNC1LI1, CIDEA, HIP1R, PRKAA1, XPNPEP1, SFN, GDF6, DPEP1, SAMD8, PLA2G4C, WNK3, SPOUT1, FADS3, UBC, ROPN1, NSMAF, CXCL10, HAT1, KRT19, DDX55, PSMB9, RASA1, HNRNPK, LIN28B, TICAM1, GOLGA8K, ALAD, NPHS1, ZSWIM8, PLA2G2A, RPA2, HUWE1, NT5M, TBX5, LIMA1, MIS18A, BMPR1A, CNOT1, PLSCR1, PRKAR1A, SETX, DGKH, NUDT10, PCBP2, DGCR8, SLC41A1, TMEM230, DAB2, ALDH9A1, DISP3, GDNF, CKS2, IL1B, PKD2, CD207, RMND1, ERBIN, LOXL2, AURKB, APOE, TEP1, PIBF1, MT1G, MPV17L2, SLC8B1, PARP14, RIOK2, PTPRJ, SAA1, STAB1, GH1, TNIP1, AVPR1B, CUL4B, IRF5, MT-ATP8, ATP5MG, RORA, UBE2C, FECH, HINT1, LGALS3, TAF9, CSNK1E, OAS1, MAT1A, SCD, APOM, EHD2, TGFBR3, SUPV3L1, NFS1, TIMM10, TPX2, HS3ST6, CASQ2, EPHA7, CARHSP1, MTFR1, ATP6V1B1, HIPK2, SLC12A1, CYP7A1, ECE1, ARHGAP20, SMARCA5, ATP4A, PGAM2, TMEM231, PDZK1, CDC73, PAEP, MIF, GSR, SLX1B, GTF2H4, PM20D2, RUFY1, PQBP1, SON, PSMC1, EXOSC7, FOXL1, ARID5B, DACT2, TERT, SKI, MTR, FUT8, CLK2, ZFYVE27, GFPT2, UBE2G2, TOB1, WNT16, MASTL, PGM2L1, LEMD2, ELOVL3, POLR3D, OTX2, AXIN1, BTNL8, CNEP1R1, KIF16B, PIK3R6, SRPK2, GPT, ANLN, GCSAM, BAX, ARRB2, ITGA4, PAX2, CFLAR, TRIM13, FXYD1, GUCY1B1, LONP2, NCAPH, PRKAB2, DCLK1, PTPRO, ADCY8, SAMSN1, RSPH9, PGK1, E2F7, VLDLR, AHI1, TTC17, EPS8L3, MAP3K12, PIK3CA, MICALL2, ECHDC1, NUP153, DEF8, EXOSC2, ARRDC3, CD226, SF3A1, SMURF2, SLC9A1, EID3, RIPK1, CDC27, OGT, KIF20A, DCANP1, PEX3, EXTL2, ABLIM2, CKB, SELP, MORF4L1, TRMT61B, SLC7A9, HOGA1, CDC14B, TENT4B, PPM1B, PPIF, PTP4A3, CD46, NEUROG1, ALPG, ULK4, TMX1, CDC6, NGF, ABCG1, NDEL1, CSHL1, IDNK, TMEM141, POLRMT, ZNF862, SLC10A3, HPD, RPSA, CNPY2, PGD, HAPLN4, PTGS1, ARHGAP28, CEP41, ENPP4, ALOX12, DENR, APOBEC3A, ACOX2, MAVS, MYD88, ITGB1BP1, CREB1, ESAM, KDM5D, TLR3, SLC7A7, SFRP1, ITPR3, RIMS2, RAB35, SLC9B2, RAB10, RPAP2, XPNPEP2, RETREG3, HAX1, GOT2, RPA3, TGFBR1, PLAU, GTF2H3, NME3, PNRC1, SOX11, DES, MAIP1, NLRC4, MCAT, TFAM, REL, IL12RB1, BMAL1, NFKBIA, MITF, POU4F1, SYTL5, MTRF1, PFN2, UGDH, NBDY, TOPBP1, AGTR1, CCR6, AKAP13, RNF103, SOX9, PER2, SCPEP1, KCNK4, CILK1, RHOBTB3, PIR, TGFBR2, HEY1, NTAQ1, ACTN3, TNNT3, SLC25A32, POLA1, FOXA2, MAPK8IP1, MORF4L2, IFNL4, CEL, GGT1, GSS, H3C15, RBX1, DAB2IP, NFATC2, CEMIP2, UHMK1, KARS1, ADARB1, PCSK9, EEF1A1, NODAL, PIGF, AFG3L2, GAREM1, UCK2, TRIM10, SELENOS, SLC39A13, GRID2, KBTBD4, BMP6, ATP1A3, EIF2S1, CD244, ZFYVE16, NDUFS8, TNFSF13, NRDC, TOP1, ILF3, XIAP, BACE2, PRKCE, TATDN2, SOX18, ZBTB1, TRPV4, ASS1, PDPK1, HSPA1B, PTK2B, MYRF, PI4KB, ARPC5, SGCZ, MYL2, PPM1K, AQP3, SLC22A1, NTN1, CATSPERD, SHANK3, PHKG2, MRPL10, BAZ1B, DPM1, ADM, DSE, CLIP1, FGFR1, ATAD2B, FEM1A, TFB1M, NUDT1, TAOK1, TERF2IP, MRTFA, PAF1, EVC, RARB, MTIF3, HMSD, STARD7, SMC2, DRD2, CCDC88B, PSRC1, SFRP4, TRIP4, CCT5, HSF1, AZIN1, PPA1, PPT1, MAPK8IP2, NCMAP, OTUD3, SMO, PLA2G15, IFIH1, APOA5, ACOT4, SMC1A, GCGR, GALNS, SOX4, LFNG, TBC1D23, SLCO2A1, WASL, GOPC, TIRAP, YWHAZ, CREB3, ADAM10, SUPT5H, NOP53, CCL5, BACE1, TAL1, OR56A1, ADSS1, HUS1, SLC2A8, FADD, SLC10A1, PTPN14, SPICE1, SLC7A5, NT5C3A, GRB2, SDHC, KLF9, MEIKIN, ZFPM1, RHEB, CD247, GMPS, STAM, DDAH1, ALG10B, SCGN, SLMAP, CTR9, ACAP2, CRY1, SCN10A, HPS4, SACM1L, BMP5, CDK1, RELA, CCNH, ACVR2A, PF4, CMA1, ITGA2, ASCL1, ATP1B4, CHMP4C, MX2, WASHC2C, MYADM, MYF6, F2RL1, PROC, SRF, KCNQ1, GINS4, RHOG, ZSCAN21, PSPH, IL7, GAL, ARHGAP33, CD81, PLCB4, CCL20, MUC20, TAF7, ATF2, CD4, ACOX1, UGT2B4, HES1, DGAT2L6, NDC1, TRPM4, FOXJ2, SHROOM2, MYBBP1A, CATSPER3, FN1, MEX3A, RASGRP1, PELO, NPC1L1, ZDHHC16, SSTR2, UTP20, SIGIRR, RUNX2, COPS9, PDE9A, DLG1, PDYN, POP1, RORC, ATP12A, SLC8A2, SEMA3B, LPAR6, HLA-E, SMARCA4, ADRA1D, RIMBP3, MEIS2, MRPS18C, TWF1, KLK14, LEP, NSMCE4A, XBP1, CYP3A4, LIG4, CALM1, BAK1, ING3, CCN1, BUB1B, GNPAT, CBFA2T2, NR5A1, PABPC5, ARHGAP1, OR7D4, RRAGC, CHMP2A, S100A7, LAMC2, CSNK2B, TWIST1, TBX20, LLGL2, MATK, RFX3, PTX3, PIH1D1, RPS6KA3, OLFM4, TK2, CD34, PSEN1, WNT2, TK1, KLK8, RBM4, ERCC1, APOC4, BMP2, TRIM36, ADAM15, DAZ2, DICER1, PSMC5, WASF1, BCAN, FGF12, ACACA, FRMD5, HDHD5, WNT8A, SLC17A7, ITM2C, CXCL6, CDK12, MBD3L4, CHML, TDRD5, PHOX2B, H3-4, PDE6A, SLC2A5, S100A9, CTH, P2RX2, CNOT2, PRKDC, WWC1, BCL6, HMGA1, PIAS2, JUP, RABL3, CRK, GPAM, CACNB2, TMEM250, TAB1, DGKQ, PUM2, CHMP4B, XRCC4, SLC11A1, ZDHHC11, ATP5PB, DDHD1, RACK1, LSM6, RAB23, ABCC8, SLC27A2, GRIN3A, SHH, CD68, CIB1, SLC7A1, AMER1, SLC25A12, PGC, ARAP2, ST3GAL6, ATP1B1, ZNF385A, CD28, VIL1, COL6A1, DXO, ADGRB1, PSMC6, UBA52, F7, IGF1R, MAPRE1, OR56A4, LZTFL1, CFAP46, NSUN4, MICA, PTK2, THBS4, SDCBP, CYBA, ALDH4A1, TBC1D7, GLI2, HSP90B1, ATR, LILRA2, SYNE2, RYR2, CAPN15, CDO1, SYT17, CABP1, CHI3L1, MYO18A, KCNH2, ATP5MF-PTCD1, MAPK8IP3, ATAD3B, LARP6, TCP1, P4HA1, SLC26A1, IL2, ERCC4, SYT7, RTN4RL2, CH25H, RENBP, AGER, DOCK10, SLC6A20, TFF2, VAMP4, ERAP2, TIFAB, LRSAM1, MAD2L2, PEX14, SETD2, L1CAM, CCL22, SDR16C5, EIF2D, TMSB4X, ANXA8, XPC, PPIG, TRIM32, PPP1R14D, HAND1, GHRHR, SERPINF2, UQCRC2, INPP5F, PICK1, KIF14, NRG1, SEMA4C, HEY2, SIRT5, AKT3, OCRL, ACOD1, RHOBTB2, EPHA8, MYLK, INS, ACSL1, PRDX6, GPR32, RAD51B, TRH, PGF, MFAP4, SCP2, CXCL12, H3-3A, CYP4A11, MED8, GRHL2, TP73, MED16, METAP1, USP22, ACOX3, COX10, ITGAV, ANO9, AQP7, FABP3, ANK2, PLA2G7, SMAD7, AIF1, SULT1B1, FCHO2, GPX8, SHANK2, OSBPL5, PIK3R2, NUP93, ARL2BP, FSTL3, SH3YL1, ALKBH1, ZC3H8, SENP1, MSX1, DUSP1, SCAMP5, GYPA, CDC42EP2, PPP3CB, LTBR, GDF15, G6PC3, KCNMB4, GLS, PRKAR1B, USF2, BRMS1, SLC5A6, RDH10, MAD1L1, PPAT, TNFRSF10A, RELB, SLC30A5, BTK, FZD10, SIK3, SLC25A13, SLC22A5, MID2, TERF2, AKT1, PARVG, PYCR2, KERA, PPP1CB, CHD8, DCN, CHRM2, STX11, SLC37A2, UGT1A7, SCO2, IVNS1ABP, MAML1, PLIN5, CCNQ, EFNB2, TLE5, COG3, CHRFAM7A, PAH, RBPJ, PDILT, ULK3, POU4F2, SFRP2, CCNG2, ACKR1, TERB2, GABRA1, MSS51, PDXP, COMMD1, NEDD8, THOC5, SLC4A11, JAK1, ASNS, B3GAT1, GLRX3, MYBL1, SLC3A2, SNX14, TBL1XR1, SOCS1, MYMK, MYRIP, OGN, RASA3, ATM, ALOX12B, SHPK, LAP3, MELK, LIAS, TBC1D20, DAOA, PARP9, MAPK15, CLIP3, GAA, CPAP, IL17F, RTEL1, IFNK, HECW2, ISL1, FBXL2, DCBLD2, PUM3, WAPL, NEURL1, RLN2, RALB, LIF, ALYREF, PHKA1, RAB37, EDF1, RAB11A, HS3ST2, ZFYVE26, BCAR1, IRF4, ST3GAL5, GRIN3B, P2RX7, HMGB1, WDR82, BLMH, TRAF6, TPPP3, COPS7A, HTR5A, HS3ST4, MDFIC, RAB33B, GSAP, AQP6, POLR1C, PAQR5, ADCY1, CIAO2B, SART1, MAP1LC3A, VTN, DCST1, DKK4, ADCY9, DOCK7, RRAGA, FOLH1, AZIN2, EDC3, OR56A5, XRN2, ALDH8A1, PSMD4, HSP90AB1, PFKL, UAP1L1, IL6ST, RRP1B, HMGB2, TP53, ELL3, KIF2A, MSL2, DYNC1LI2, PNP, CHST2, HFE, CASK, CLDN4, TBPL1, RAP1B, PSMC2, APOD, BPI, PSME4, HTR1D, H4C1, SLC25A31, CBFA2T3, ARNT, MGLL, FAS, PEX10, TUBG1, CPVL, EPHA2, PDE8A, HS2ST1, GDF10, LTC4S, YWHAH, IBTK, OVCA2, SLC2A10, KIF18A, VEGFD, OLFM1, REST, COL9A3, NIT2, PRODH2, ACOT13, ELOVL4, SPOCD1, RAD23B, DHCR24, PEX13, HYAL2, POLH, DUSP19, VPS18, CXCL13, UGT1A5, NPS, DDB2, SVIP, BCL3, GCG, SSH3, NR1H2, MAPK12, PSEN2, ENTPD5, MYO1G, KLF2, CARTPT, CMPK2, RARRES2, PRPF19, DAPK3, DDIT3, ALDH7A1, ESCO1, FOXJ1, GOLPH3L, RASSF2, TFAP4, AP2A1, MXI1, AJUBA, CCT8, SYT2, MRTFB, MTHFR, MIEF2, PICALM, PDE3A, LATS1, PYCR1, SETMAR, RAD51C, NRG2, RNF5, CAV1, INSL6, PI4K2B, PADI2, HIF1A, OR4K14, CALCR, JAK2, GUCY2C, GNB5, BICD1, PDE6H, STXBP2, NOS1AP, ANO1, PARVA, VEGFC, MTO1, CNOT9, NUP88, SPRY4, NFE2L2, MUC1, TICRR, SLC30A10, PSME3, PKMYT1, PPIL4, NF1, PPM1D, SPINK1, IGF1, SLC22A16, PEX2, CYP2S1, VAMP8, KLHL25, HECA, MRE11, CORO7, KCNK17, CCL2, PLOD2, SCRIB, RBM14, FOXN1, TMEM43, CARD18, ALPK3, HDAC6, FOXP3, CENPF, SOD2, BCS1L, ALDH6A1, WDR45, FAP, DPY19L1, CXCR4, NR4A3, MSH6, ACOT1, CNPY4, LHX1, GRM2, CPEB1, NRBP2, JARID2, KLKB1, EDNRA, MAPKAPK2, TBX3, RAB5A, GRIN2C, SSU72, FUT4, IFIT1, RAB3GAP2, DPM3, CLEC3B, RBP4, LETM1, UPF3A, P3H1, RALA, NEFH, EGFR, EEF1E1, TFIP11, IL18, CCAR2, GAPT, TYW5, PRSS37, GAB2, KLHL41, ACER3, FNIP1, MCU, CYP26B1, ADAMTS13, RHO, ELF4, KCNJ11, KCTD6, SLC25A21, EXOG, RPS21, PRR5L, FTCD, TUBA8, ADK, DKK1, ZNF502, P2RX4, HES5, UGT1A9, HIPK1, RCAN1, MAPK10, MRPS7, ALDH1A3, SEPSECS, EMP2, TRIM16, SLC30A1, GNB1, SDF4, CFC1, IL4, RSAD2, PRTN3, ATP1A2, DEGS2, ZFP36, DKC1, NFIA, GRHL3, MAPK14, SESN2, LIFR, IFNLR1, ATF4, ABCA5, B3GNT5, HPSE, RAP2C, MUC13, STIL, PHB1, ADRA2A, ATG12, CNKSR3, TSC1, ADRA1A, SBNO2, APP, NKD2, TACR2, PLAUR, TEC, DERL1, COA6, TAT, AGT, FOXN4, OARD1, ERN1, H2AX, ZIC1, POLR3B, SLC6A6, PLA2G4F, SLC38A5, EPHA4, PMPCA, NDUFAF5, BAG6, SEC22B, MELTF, BMP4, GPD1L, PRKAB1, PRODH, ARTN, NUP50, COL5A2, HRC, LRP6, USH1C, NUMB, NRXN1, ADAM2, PKP2, CHMP2B, PMAIP1, PTPN11, PPDPF, ZC3H12A, PRKCQ, PDGFRA, DOLK, LCE4A, BMP8A, XRCC1, PRPF8, AQP2, CDC25B, B4GALNT1, COL1A1, F2, PEX26, CDA, CALM3, SOX8, GBA2, ATP6AP1, FER, SCN9A, TRIP13, ARHGAP21, FDX1, CLDN10, SCAI, CAMSAP3, ID2, COQ2, HDAC8, PDE4B, ELAVL1, FCGR1A, DOCK1, ADCY5, ELMO1, SPIDR, CSNK1D, KAT5, BST1, THY1, LIN28A, CYP2A7, DPYD, CALY, PPCDC, STMN1, SYTL4, ZNF622, SEC31B, STX12, THBD, IFNB1, SLC6A9, CDK5R1, SLC9A5, SYT11, SPAM1, TNFSF14, NCKAP1L, SLC50A1, ARHGAP35, SNW1, GABRA6, MYL7, HTRA1, CASP2, GAP43, ACSL6, IRF7, MYH9, B3GNT2, FGFR2, SENP2, FOXF1, EEF1A2, RPL22L1, SLC25A33, TRERF1, TARBP2, NUP133, HOMER1, ELOVL6, PPARGC1A, NEDD4L, FMNL1, F9, POLR1G, AZGP1, ATP5F1C, SUCLG1, PCCA, MT4, GALNT4, SLCO1B1, NDUFS2, PANO1, LIMS1, RPIA, AKR1B10, ANK3, DYRK1A, GSTP1, IL1RAPL1, PTPN12, GTPBP3, GRHPR, PRMT5, MFAP2, XPA, CD9, OR5T1, ZFYVE28, ABI2, RAD50, CDC42, SRPX2, CORO1C, ANP32A, KLF1, INHBA, ACTC1, BOLA2, APC, ARPP21, CXCL5, BUD31, PMEPA1, ING2, CYLD, GPC1, PHKB, GPRIN1, PCCB, TMEM17, MTHFD2L, TESMIN, ACADL, SFPQ, PIK3CB, CYP7B1, RFX4, PNLIP, SULF1, RUNX1, PSMC3, IL3, NCOA4, SNX17, JCHAIN, CDK10, CREB3L1, SCG2, ABCA12, XDH, PTCH1, MUL1, EIF2B2, CDK7, HOPX, PAX6, NEDD1, DIRAS3, EZR, PARP1, MESP1, CDK5, YME1L1, SAMD9L, WTAP, CDC14C, PFKM, TRAIP, BRCA1, SLC8A3, SLC5A2, ST3GAL1, CPS1, ECM2, HSPE1, MSH2, AGTR2, GSTA1, GATA1, RAD51, PTK6, SLC22A2, GATA4, EHD1, SPHK1, CHST1, ANKRD2, HAGH, SERPINE1, CYP11B1, HAP1, CHST12, SCIN, TTBK2, PPP2R1A, DEK, C5, SLC36A3, HSPA1L, PLOD1, CYP1A2, CIAO1, DNMT1, S1PR1, UQCRFS1, PRXL2B, TCIRG1, ENPP7, MUC5AC, JAML, ALOX15B, PIK3R1, IL6R, NPVF, UQCRQ, GTF2H2, SETDB1, STAP1, MAPKAPK5, EMILIN1, DLL4, PIK3CG, ESR1, MADD, CAPRIN1, LPIN3, SGPP2, FAM163A, PKD2L1, RNF4, STAT2, HGF, MDM2, CHMP1B, MRPL44, POMZP3, GALNT14, GABRA5, SYN1, RUVBL2, CDH5, PRPF4, ADRA2C, AIM2, KCTD13, NFATC1, CDH13, PROX2, RND1, CCK, FABP5, BEND3, ZNF335, ING4, OBSCN, FCGR2B, LRP1B, MYH3, ERMN, IFNE, SLC39A11, CD2, DISP1, ACLY, SLC5A10, ATG10, SRRM1, OCLN, TNFSF4, FXYD4, OR10V1, CORO1B, PIGL, HNRNPM, TYK2, PTPN9, PLXNB1, PFN1, ARFGAP1, PRX, RUFY3, WT1, NR5A2, SYTL3, CD40LG, ZAP70, PLEKHM1, SLC29A1, G6PC2, PLA2G2D, SCT, DEGS1, GSTA4, TMEM100, IFT88, RIOK3, MYL9, CDH20, SLC22A11, ADCY6, TTC21B, SMUG1, LRP5, C1QTNF1, RTN4RL1, TAF1, LILRB2, TRPV6, MRPS24, SORBS1, FOS, RAB7A, VIM, NT5C, NME6, TNKS2, PRKCZ, GGPS1, MT3, NFYC, CCP110, HTR1B, SEMA3D, PDCD1LG2, PIAS3, PLG, HCRTR2, AXIN2, ZNF516, ADAMTS9, GHRH, PIGN, ASH1L, LSM3, SLC5A3, HMGA2, TWNK, KLK6, CRLF1, NME2, LILRB1, TLR9, CCL14, GHRL, UBE2S, VPS13A, ATG14, AMT, RPE65, CLP1, RFX2, VCAM1, ALDH3A2, RBL2, ASPN, TIMM21, ISLR2, CD44, KIF4A, GNL3L, IFT81, MGAT3, CDH11, HOOK2, WDR77, TNF, ITIH5, APOB, SIX1, EPHB2, NUDT21, EDAR, HARS1, DEFA1, CLTC, MEOX2, PKD2L2, PTPN23, CLIC5, TAB2, ACOT7, PTMA, UBE2B, WBP11, PRKAA2, NFKB1, OPRM1, SYK, ISG15, ALG1, GPR161, OSR1, BBS4, NDUFS6, SLC26A4, BLOC1S1, FOLR1, HK3, MYOM3, POLR2D, STX1B, FOXN3, USP5, CALM2, LAMP3, KPNB1, KMT2D, WNT2B, EP300, WWP2, RAF1, HLA-G, IFT122, RPS7, ITGAM, TRPM2, RNF168, SOD1, HCAR2, BLID, CTSS, MAPRE2, ARAF, LMO3, VAPA, ATP5IF1, SORCS3, STH, DLK1, HELB, JAK3, PARK7, SSH2, CYB5A, B3GNT3, SLCO4C1, RHOB, AP1M1, TDG, UBE2L3, GREM1, SCN5A, ALDOC, FOXC1, SLC38A3, TUBG2, RBPMS2, COX5B, SEMA4D, NEU3, APLN, POMC, LALBA, LRPAP1, PAPSS2, GBP1, CHEK2, TSEN2, MC3R, CAT, SNX16, GAPDHS, ROBO1, SUPT16H, CSN2, DEFA4, COL3A1, HAND2, SHISA7, CYB5R5, PDGFB, STX1A, TTLL7, HAAO, AGRP, PTEN, SMDT1, BDH1, MLYCD, AKR1C4, KCNJ2, FKBP1A, SEMA4F, PGM3, IDI2, LGALS9, NECTIN2, PRG3, RNF41, ATP2A2, YARS2, ZEB1, HADHB, KMO, ZNF609, PACSIN2, ADAM17, BNIP3, DDX11, MAP1LC3B2, SDHA, SLPI, GXYLT2, MYO9A, OPTN, ZNF304, IDO2, SNX10, CCT7, GLRA2, PNLDC1, TSC2, ECSIT, PPM1F, AKAP8, THBS1, ACSL5, CXCL16, CRAT, RAPGEF1, PROX1, PIGC, MMUT, IKZF3, IFNG, NEK7, SCN8A, UBE2U, DTNBP1, GTF2F2, RAB3GAP1, TPM3, CHRNB4, CD8B, RAB43, AMOTL1, VCAN, BIRC6, UGT2A1, TIMM50, MDM4, CNIH1, CCL3, CALR, GTPBP4, IDO1, EDA2R, EFHC1, PINK1, TMSB10, GLT8D1, ITGB3, DOCK2, AGMO, OCM, COL1A2, COXFA4, CSAD, ARPC2, CLN6, PLAAT4, FSHR, LRCH4, OTC, CYP27B1, SEMA4G, TLE1, KCNJ14, PGM1, CEACAM5, GH2, DRD1, TPM1, CBS, ARL1, ALKBH8, GDI1, CPSF4L, HEYL, NDUFB11, UBQLN1, MECP2, ADAM9, GBP5, PREPL, TMEFF2, B3GNT6, GTPBP2, SSX3, AURKAIP1, APOA1, RAD17, LTBP4, RPL23, SLC38A7, APOC3, PTHLH, FLT4, HORMAD1, MTF1, ADAMTS12, IFI16, GNB2, PCYOX1L, NEDD4, BCL2, TAS2R39, CLU, LMO4, MMRN2, KANK1, IL23A, NOSIP, RIOK1, CDK9, CSF2, OXCT2, STAT1, SFRP5, ALDOA, RNF20, DSG2, MSTN, TYR, BCOR, SEC14L1, PYDC2, LEPROTL1, IL31RA, TAF7L, UFM1, MTOR, PDPN, RAB27A, MPPE1, SLC1A3, ATF6, TRIM39, GIPC1, PSMC4, PPARD, TRIP12, CIB2, IFI6, GTPBP1, METAP2, XCL1, CENPH, IGF2, SUMO2, BOC, PPT2, H2AC25, VPS37A, VAMP2, AAMP, ZNHIT1, ELP4, SIRT4, CYP2C19, SELENON, PIAS1, SPATA18, OSBPL11, PROS1, TARBP1, ADAM8, SQLE, CYP2C9, GRM4, RHOC, SYN3, IL12B, IRF1, MAPT, HNF1A, ATP7A, TYMS, IAPP, NIPBL, PLAA, EFNB3, SST, NEIL1, POLR1A, FGFR4, USH2A, GABRE, UPP2, ATP1B3, TPR, GATA6, TTN, RC3H1, NPPB, MAPK11, DUOX1, LCN1, SCNN1B, DERA, RUFY2, SLC11A2, FFAR2, TICAM2, GHSR, LCE1D, ACACB, DHFR, TESPA1, SASH3, NSFL1C, BRAF, PDCD6IP, CFAP54, PLXNB2, SET, CXCL11, PC, PDCD4, PRKCB, AP1G1, SPATA13, PRKCA, CDC25C, CYP26C1, CCAR1, DDX3X, APOC1, MTM1, SRSF6, RYK, BATF, METTL16, SMAD4, MACROH2A1, GLT6D1, CECR2, CCDC120, PPM1A, ARF6, YIF1B, GATA3, JPH2, PPA2, SNCA, SMCR8, RPS23, WDR12, VPS25, DCTD, ZC3H3, VASH1, SPARCL1, POT1, HOXA11, CD1D, NPR1, FUZ, CFL2, KIF7, PDGFA, SLC10A2, GRIN2D, TADA2A, MFNG, FASTKD3, SPCS1, STIM2, DNAAF11, SOX15, LAX1, FAM161A, PHOSPHO1, LIMD1, DLG4, BMP7, KLF4, PPP1R9B, MTHFD2, TFR2, ADRA1B, MRAS, CPEB3, TYRO3, SLC5A8, BBOF1, DKK2, TIGIT, GBA3, CENPE, DIO2, WNT5B, AKAP5, CUEDC2, LCAT, USF1, NDUFA1, LRP4, RILPL2, RAB29, TOMM22, DNLZ, IL6, SLC12A8, IFT52, WNT4, RPA4, VNN1, GRK2, ERCC2, PML, NCBP1, FPR1, NDC80, IRF6, ATP2B4, CYP46A1, HENMT1, PISD, ZFP36L1, HDAC7, ZBTB16, ATG16L1, LHFPL2, RPA1, ACADSB, ACSL4, SLC52A1, HERPUD1, RAG2, HSD11B1, CD209, GOLGA8O, TF, ATP1B2, LPIN1, UGT1A3, GLA, MAPK13, MYL5, DGKZ, SYT8, NUTF2, ELOVL7, FKBP1B, MEX3D, XRN1, FXN, BGN, SLA2, RHOQ, VMA12, CASP1, AQP1, HCN2, PTPRC, TINF2, GLI1, RBCK1, GPAA1, PLPP3, INPP5K, POLR3C, CFAP100, RNPS1, MIEF1, LRRC3B, NSUN3, APLP2, ULK1, BIRC2, ATP5MGL, USP17L2, HSPD1, NKX2-1, OR8U3, LSR, CADM1, DDX39B, KLHL20, ATP1A1, RRAGD, TBX4, TLR2, SDSL, INTS6L, DOP1B, DDAH2, SIRT2, MYH6, DPM2, WDR83, LAPTM4B, BTBD18, UBE2F, VEGFA, CCL21, MT1A, KMT5A, PPP1CA, CHMP7, NPC2, EML2, ATP6V0A2, HMBS, CLSTN2, ESPL1, DEFA3, SLFN11, KCNJ9, WNT7A, PARP3, LAMB1, CNOT7, BMP1, UBB, MAML3, HIRIP3
